Paper: PMC11265116
Gene lists read by software from the paper's tables and supplementary files (Rummagene). Names were converted to human gene symbols, whatever the organism studied; row order is not kept.

Column: 12859_2024_Article_5679.nxml-Table_5-Gene
Genes (27): SPDEF, VCAN, TNFRSF1B, COL1A2, IGFBP7, HLA-F, EPHB3, BIRC5, SLIT2, IL16, PDGFRB, TCF4, THY1, TMEFF1, AFF3, CDH11, MFAP4, THBS2, BGN, TIMP2, LYN, SPARC, DCN, COL6A1, DAB2, MMP2, LOX

Column: 12859_2024_Article_5679.nxml-Table_6-Corresponding_Gene
Genes (12): FABP3, TFF1, SLC22A3, TMEFF2, ADAMTS12, RARA, WNT2, RASSF1, IGFBP7, FGF2, TGFB3, IL1RN
